Paper: PMC11724491
Gene lists read by software from the paper's tables and supplementary files (Rummagene). Names were converted to human gene symbols, whatever the organism studied; row order is not kept.

Column: 12964_2024_Article_1979.nxml-Table_3-Gene_symbol
Genes (10): ACO1, DCPS, EXD2, GCLM, NUDT2, PTPRS, SRXN1, STEAP3, TXN, TXNDC17

Column: 12964_2024_1979_MOESM2_ESM.xlsx-UP-regulated-Gene_Symbol
Genes (26): AQR, CD82, CERCAM, CGA, CLDN11, DCPS, DDX27, DHRS3, GALNT10, GTF2H1, HMGB2, HSD3B7, ISLR, ISYNA1, KIF1B, KRT9, MRPS10, PPP4R3A, PTPRS, QRICH1, SQLE, SUPT5H, TMEM11, TRMT1L, UBE2E2, VPS36

Column: 12964_2024_1979_MOESM2_ESM.xlsx-UP-regulated-Ensembl_Gene_ID
Genes (23): AQR, CD82, CERCAM, CGA, CLDN11, DCPS, DHRS3, GALNT10, HMGB2, HSD3B7, ISYNA1, KIF1B, KRT9, MRPS10, PPP4R3A, PTPRS, QRICH1, SQLE, SUPT5H, TMEM11, TRMT1L, UBE2E2, VPS36

Column: 12964_2024_1979_MOESM2_ESM.xlsx-DOWN-regulated-Gene_Symbol
Genes (66): ACO1, APRT, ARF3, ARL3, ATG4B, B4GALT1, B4GALT4, BCAT1, BPGM, CBR3, CDK9, CEMIP, COL4A2, CRIP2, EDIL3, EFEMP2, EXD2, FBLN2, FKBP1A, GCLM, GLMP, GREM1, HNRNPR, HSPG2, IK, ITIH2, KRT1, KRT10, KRT2, KRT5, LGALS1, LIMA1, LMCD1, LOX, LTBP1, LYPLA1, LYPLAL1, MFAP2, MVD, NADSYN1, NAMPT, NID2, NOLC1, NUDT2, OGA, PFN2, PRSS23, PSAT1, PYCR3, RTCA, SEMA3C, SH3BGRL3, SLTM, SRXN1, STEAP3, TCP11L1, TEX264, TGFBI, TGM2, THSD4, TIMP1, TNC, TUBB3, TXN, TXNDC17, VCAN

Column: 12964_2024_1979_MOESM2_ESM.xlsx-DOWN-regulated-Ensembl_Gene_ID
Genes (56): ACO1, ARF3, ARL3, ATG4B, B4GALT1, B4GALT4, BCAT1, BPGM, CBR3, CDK9, CEMIP, COL4A2, CRIP2, EDIL3, EFEMP2, EXD2, FKBP1A, GCLM, GLMP, HSPG2, IK, ITIH2, KRT1, KRT10, KRT2, KRT5, LGALS1, LIMA1, LMCD1, LOX, LTBP1, LYPLA1, LYPLAL1, MFAP2, MVD, NADSYN1, NAMPT, NID2, NOLC1, NUDT2, OGA, PDXK, PRSS23, RTCA, SEMA3C, SH3BGRL3, SRXN1, STEAP3, TCP11L1, TEX264, TGFBI, TGM2, THSD4, TIMP1, TUBB3, TXNDC17
